Paper: PMC5906047
Gene lists read by software from the paper's tables and supplementary files (Rummagene). Names were converted to human gene symbols, whatever the organism studied; row order is not kept.

Column: v1.xml-Table_1-Gene
Genes (7): C19orf12, FA2H, WDR45, FTL, PLA2G6, HEPH, PANK2
